Paper: PMC9478955
Gene lists read by software from the paper's tables and supplementary files (Rummagene). Names were converted to human gene symbols, whatever the organism studied; row order is not kept.

Column: Table2.XLSX-Table_S2-104_differentially_expressed_TRGs
Caption: Click here for additional data file
Genes (103): CD1D, IL4, SPTA1, VSIR, ARG2, BATF, DHPS, HHLA2, HLA-DPB1, ARG1, CD70, NCKAP1L, PDCD1LG2, TNFSF13B, HLA-DRB1, CALML3, IL6, LGALS3, ANXA1, PLA2G2D, IL12B, CCL5, IL21, LILRB4, CD86, TNFSF9, HLA-DMB, BTN2A2, IL12RB2, CD40LG, IL2RA, IDO1, ZP3, FOXJ1, ZAP70, VSIG4, TNFRSF14, CEBPB, CCR2, IGFBP2, HAVCR2, RASAL3, EBI3, PNP, IL20RB, CRLF2, CCDC88B, CD6, PRKCQ, LGALS9B, IL4I1, SCGB1A1, ERBB2, MAPK8IP1, MAD1L1, VCAM1, PYCARD, SASH3, HLA-G, TMEM131L, VTCN1, CD3E, HLA-DPA1, HOMER1, EPO, CR1, IL12RB1, FOXP3, TNFSF8, LILRB1, AGER, LILRB2, JAK3, IRF1, IGF2, TNFRSF13C, CD276, PTPN22, TNFRSF1B, CRTAM, IL2, GPD1, CD80, IL27, TWSG1, CTLA4, SLAMF1, IL10, SPN, CD28, CXCL12, LGALS9C, AKR1C4, PTPRC, LGALS9, GPNMB, TMIGD2, CORO1A, CARD11, XCL1, ADA, RAC2, HLA-A

Column: Table1.XLSX-Sheet1-Human_T_cell_proliferation-related_genes
Caption: Click here for additional data file
Genes (204): CASP3, GPNMB, DHPS, IL21, IRF1, ITM2A, ANXA1, PTPN22, TGFBR2, CD3E, MRPL18, IGF1, HLA-DPB1, PPP3CA, HOMER1, TNFSF8, SPN, CTLA4, PTPRC, IGFBP2, SFTPD, IL1B, HHLA2, LGALS3, SYK, LGALS9C, RAC2, LILRB4, LRRC32, MRPL51, VCAM1, HLA-DRB1, HLA-DMB, SCGB1A1, SH3RF1, LGALS9, PRNP, TRAF6, CD209, MS4A3, CCL5, TWSG1, IDO1, RIPK3, SOS2, HMGB1, VSIG4, HAVCR2, DLG5, TNFSF9, SDC4, DCLRE1B, ZP4, PRKCQ, FOXJ1, MAD1L1, ARG2, XCL1, AIF1, IL10, ITCH, NCK2, PLA2G2F, EFNB1, IL1A, CR1, SASH3, GLMN, RAN, LILRB2, PYCARD, NFYB, CD24, IL12A, IFNL2, DBI, PDE5A, IL27, MAPK8IP1, CRTAM, PNP, PTPN6, TMEM131L, SLC7A1, EPO, IL2, ZNF830, CRLF2, CBLB, TMIGD2, FOXP3, VSIR, AHNAK, IL4, CD86, IL15, IL4I1, BMP4, VTCN1, ARG1, CDK1, CD55, IL12B, CD40LG, CD1D, CD46, ICOSLG, DNAJA3, HLA-E, HLA-G, ZAP70, FOSB, CLEC4G, RASAL3, CCDC88B, TNFRSF1B, CD6, TNFRSF14, CCR2, SPTA1, IL12RB2, SLAMF1, LGALS7, CALML3, LMO1, JAK2, CEBPB, BATF, CLIC1, JAK3, TNFSF4, EBI3, GPAM, CD70, CD274, IL2RA, HES1, SLC10A7, ATF6B, LTBR, AHCY, FADD, AKR1C4, PELI1, TFRC, CXCL12, IL27RA, RPS3, LIG3, TYK2, ADA, HLA-A, TNFRSF21, PAWR, IL12RB1, SOS1, NDFIP1, ZBTB7B, CD276, IL23A, ERBB2, TNFRSF13C, ZP3, DLG1, IGF2, GPD1, CLC, LILRB1, NCK1, GPN3, CTNNB1, MARCHF7, CCL19, IL23R, HLA-DPA1, LGALS9B, TNFSF18, RIPK2, CD81, RC3H1, SCRIB, PLA2G2D, IL6ST, IL1RN, LEP, BTN2A2, STAT5B, IHH, CD80, IL18, CYP27A1, PDCD1LG2, CDK2, IL6, SHH, CD28, TNFSF13B, PRKAR1A, CORO1A, IL20RB, SELENOK, CARD11, AGER, NCKAP1L
